Paper: PMC12354616
Gene lists read by software from the paper's tables and supplementary files (Rummagene). Names were converted to human gene symbols, whatever the organism studied; row order is not kept.

Column: 414_2025_Article_3519.nxml-Table_3-Protein
Genes (50): ACTN2, AHSG, AMBP, APCS, APOE, APOH, BGN, C1QC, C4BPA, C5, C9, CA2, CA3, CASQ1, CFB, CFH, CLU, DCN, DES, EPB41, FGA, FGB, FLNC, GC, HBD, HRG, HSPG2, KNG1, LAMB2, LAMC1, LUM, MYBPC1, MYH1, MYH2, MYH7, MYL1, MYL11, MYL3, MYL6B, NEB, ORM1, SERPINF2, TNC, TNNI1, TNNT1, TPM1, TPM2, TPM3, TTN, VTN
